Source: Rummagene, which extracts columns of genes from supplementary tables. Genes are given as human symbols even where the study used another organism, and not in the table's order.

Genes (28): MYO16, VAV2, SCG5, CABLES2, CDH13, SKAP1, CNTNAP2, THBS2, EEPD1, TMEM132C, RASGEF1B, RELN, WWC2, RBFOX1, RBM47, TCF4, GAS1, EYA4, PIK3R1, NYAP2, ASIC2, KLF12, TMEM72, SNED1, MTUS2, CDK15, TBC1D16, ELMO1
Column: ijms-26-00817.nxml-Table_2-Gene

Genes (11): TLR2, TMEM72, CDK15, FZD4, ZMYM2, MTUS2, CABLES2, TDP1, WWC2, SCOC, THBS2
Column: ijms-26-00817.nxml-Table_3-Gene

Paper: PMC11765965
